Paper: PMC3138141
Gene lists read by software from the paper's tables and supplementary files (Rummagene). Names were converted to human gene symbols, whatever the organism studied; row order is not kept.

Column: v1.xml-Table_1-Gene
Genes (21): MMP26 MMP24 MMP9 MMP10 TIMP3 TIMP4 MMP21 MMP7 MMP20 MMP3 MMP12 MMP14 TIMP1 MMP16 MMP13 MMP27 MMP15 MMP8 MMP17 MMP28 MMP2
